Paper: PMC7666706
Source: Rummagene, which extracts columns of genes from supplementary tables. Genes are given as human symbols even where the study used another organism, and not in the table's order.

Column: 8854245.f4.txt--Gene_Symbol
Caption: Supplementary Table 3: MKLP1-TD-specific binding protein  Click here for additional data file
Genes (47): ARPC4 BRINP3 CBY2 CNTRL DCP1A DHX35 EHD4 EPS15L1 FBXO40 FBXW10 FOXC2 FREM2 GET3 GOLGA4 HAAO HTR2B IER5L IFT74 ITGB4 ITM2B KIF23 KLHL25 MAN2B1 NPHS1 NR5A1 PCNX1 PIGX PIWIL1 PSPN PTGER4 PTPRM RCC2 RGS3 RHOBTB3 RNF213 SHROOM1 SLC35E1 SLC9C1 SVIL TMEM117 TNN UBL7 UBR4 YTHDC1 ZBTB37 ZFHX3 ZWILCH
